Paper: PMC4767558
Gene lists read by software from the paper's tables and supplementary files (Rummagene). Names were converted to human gene symbols, whatever the organism studied; row order is not kept.

Column: v1.xml-Table_1-gene
Genes (56): ACSS1, ATF1, B3GALNT2, CDA, CDK2AP1, CNIH4, CSK, CTC1, DAGLB, DHRS13, ECHDC2, ERAL1, FAM8A1, FTSJ3, GGNBP2, GGPS1, H2AJ, HEBP1, HMGXB4, INO80E, INPP5B, ITIH4, ITM2B, KBTBD2, LPAR2, LRRC69, MAN2C1, MEGF9, MPI, MRPS18B, MSRB2, MYO19, NFATC3, OPRL1, PABPC4, PACS1, PAM, PDXDC1, PEX6, PLCL1, PLEKHA1, PPP4C, PSRC1, RAB23, RABGAP1, RPP25, SH3YL1, SMARCD2, STAT6, TBKBP1, TOM1, VARS2, WARS1, WDSUB1, YWHAB, ZNF213
